Paper: PMC7251027
Gene lists read by software from the paper's tables and supplementary files (Rummagene). Names were converted to human gene symbols, whatever the organism studied; row order is not kept.

Column: fimmu-11-00958.nxml--Gene
Caption: Bio-Rad Chromo4 real-time PCR system (Bio-rad, Hercules, CA, USA) with primers as listed in **Table 2**  Primers used for qRT-PCRCD32CD64IL-1βIL-6CXCL8TNF-αCCL2MMP-3MMP-9MMP-2ACTB
Genes (8): ACTB CCL2 CXCL8 FCGR1A IL6 MMP2 MMP3 MMP9
